Paper: PMC10798918
Gene lists read by software from the paper's tables and supplementary files (Rummagene). Names were converted to human gene symbols, whatever the organism studied; row order is not kept.

Column: 277_2023_Article_5531.nxml-Table_3-Type_of_mutation
Genes (6): TNFAIP3, TP53, CXCR4, KMT2D, POT1, MYD88
